Gene lists read by software from the paper's tables and supplementary files (Rummagene). Names were converted to human gene symbols, whatever the organism studied; row order is not kept.

Genes (24): ARHGDIB, ATP5F1B, CFL1, CIAPIN1, DLAT, DNAJA2, ESD, G6PD, GSS, HNRNPF, HNRNPH1, HSPA4, HSPD1, LCP1, LDHB, OLA1, OXCT1, PMPCA, PPME1, PSMB2, STMN1, TARDBP, UQCRC1, VCP
Column: ijms-13-15536.pdf-2-Unnamed_1

Genes (18): AASDHPPT, ACADM, ALDH9A1, ARHGDIB, CAPRIN1, CAPZA2, EEF2, EHD1, EZR, GSTP1, HSPA1B, KHDRBS1, KHSRP, MCM7, SAR1B, SRM, UBA1, UBLCP1
Column: ijms-13-15536.pdf-3-Unnamed_1

Genes (24): ADSS2, AHSA1, ARHGDIB, CCT2, CCT3, DDX1, EEF1G, EIF2S3B, EIF3G, GRSF1, HNRNPA2B1, HNRNPF, HSPA9, HSPD1, IMMT, PDIA3, PPIA, PSMA5, RPLP0, RUVBL1, SND1, STMN1, TALDO1, TRA2B
Column: ijms-13-15536.pdf-4-Unnamed_1

Genes (9): EEF2, FKBP4, HNRNPH3, MTHFD1, NDUFS1, PDIA3, PPIA, PSPC1, TRAP1
Column: ijms-13-15536.pdf-5-Unnamed_1

Genes (9): ACTB, DAZAP1, GDI2, GMPS, HSPH1, KHSRP, LDHB, PHGDH, SRSF3
Column: ijms-13-15536.pdf-6-Unnamed_1

Genes (73): AASDHPPT, ACADM, ACTB, ADSS2, AHSA1, ALDH9A1, ARHGDIB, ATP5F1B, CAPRIN1, CAPZA2, CCT2, CCT3, CFL1, CIAPIN1, DAZAP1, DDX1, DLAT, DNAJA2, EEF1G, EEF2, EHD1, EIF2S3B, EIF3G, ESD, EZR, FKBP4, G6PD, GDI2, GMPS, GRSF1, GSS, GSTP1, HNRNPA2B1, HNRNPF, HNRNPH1, HNRNPH3, HSPA4, HSPA9, HSPD1, HSPH1, IMMT, KHDRBS1, KHSRP, LCP1, LDHB, MCM7, MTHFD1, NDUFS1, OLA1, OXCT1, PDIA3, PHGDH, PMPCA, PPIA, PPME1, PSMA5, PSMB2, PSPC1, RPLP0, RUVBL1, SAR1B, SND1, SRM, SRSF3, STMN1, TALDO1, TARDBP, TRA2B, TRAP1, UBA1, UBLCP1, UQCRC1, VCP
Column: ijms-13-15536.nxml--Unnamed_3
Caption: for DNR, DOXO and MTX treatments and their classification into biological processes are in **Table 3**  The list of identified changed proteinsGene NameLDHBARHGDIBSTMN1HSPD1PSMB2OLA1UQCRC1G6PDESDHSPA4CFL1OXCT1DLATHNRNPH1LCP1DNAJA2VCPPMPCACIAPIN1PPME1ATP5BTARDBPGSSHNRNPFHSPA1A/HSPA1BKHSRPKHDRBS1EHD1MCM7EEF2CAPRIN1ACADMSRMUBA1CAPZA2ALDH9A1EZRAASDHPPTUBLCP1GSTP1SAR1BEEF1GPDIA3HSPA9RPLP0SND1CCT2PPIACCT3AHSA1HNRNPA2B1DDX1RUVBL1EIF2S3LTALDO1IMMTPSMA5GRSF1EIF3GTRA2BADSSHNRNPH3TRAP1NDUFS1PSPC1MTHFD1FKBP4GMPSACTBDAZAP1PHGDHSFRS3GDI2HSPH1

Paper: PMC3546648
